Gene lists read by software from the paper's tables and supplementary files (Rummagene). Names were converted to human gene symbols, whatever the organism studied; row order is not kept.

Genes (68): ADAMTS7, ANKRD20A1, ANKRD36C, APBA1, ARID1A, ATRX, CDH2, COL4A5, COL5A3, CRYBG2, CSMD2, DISP3, DYNC2H1, EHBP1, EYS, F13A1, FLG, FLNC, GJA3, GOLGA6L6, GTPBP6, HCN4, HEATR5B, HUWE1, HYDIN, KCNH2, KDM5C, KIF26B, KIR3DL1, KRAS, KRTAP5-10, LAMP2, LPCAT4, MAGEE1, MAP3K15, MKI67, MYBPC2, NLGN4X, NPAS2, NYAP2, ODF2, OR2T35, PLCH2, PXDNL, PYGM, PYHIN1, RASA4, RFPL4AL1, RIPOR2, RPGRIP1L, RXRB, SCN7A, SHC2, SPANXB1, SRGAP2, SZT2, TBC1D3B, TCHH, TFAP2C, UBE2Q1, USP17L18, WDFY4, WWC3, ZFHX4, ZMIZ1, ZNF217, ZNF517, ZXDA
Column: MCO2-7-e70584-s002.xlsx-Gender-Hugo_Symbol

Genes (657): A2M, ABCA12, ABCA13, ABCA2, ABCA4, ABCA7, ABCA9, ABCB4, ACTN3, ACVR2A, ADAM29, ADAMTS10, ADAMTS14, ADAMTS9, ADAMTSL1, ADARB2, ADCY7, ADGRA2, ADGRB2, ADGRL1, ADPRHL1, AGBL1, AGRN, AHDC1, AK9, AKAP13, AKAP9, ALDH1L1, ALK, AMER1, AMER2, AMER3, ANK2, ANKFN1, ANKRD11, ANKRD31, ANO7, ANO8, APC2, AR, ARFGEF2, ARHGEF16, ARHGEF19, ARHGEF25, ARID1A, ASH1L, ASMTL, ASPM, ASTE1, ASXL1, ASXL3, ATAD2B, ATG2A, ATG9B, ATM, ATP10D, ATP2B4, AUTS2, AXIN2, B4GALNT4, BAIAP2, BCL9, BCL9L, BCR, BICRA, BLTP1, BNC1, BOC, BOD1L1, BRCA2, BRD10, BRD4, BRWD1, BRWD3, BSN, C2CD3, C3, C4orf54, CACNA1G, CAMSAP3, CASD1, CASKIN1, CASKIN2, CASP5, CATSPER1, CCDC120, CCDC150, CCDC178, CCDC88A, CD93, CDC42BPG, CDCP2, CDH2, CDH23, CDH26, CDK11A, CECR2, CEL, CELSR1, CELSR3, CENPF, CEP164, CEP290, CEP350, CFAP46, CFAP54, CFAP91, CHD5, CIC, CIMIP6, CIT, CLIC6, CLSTN2, CLUH, CNOT1, CNOT2, CNTN1, CNTN4, CNTN6, CNTNAP3B, COL11A1, COL18A1, COL27A1, COL5A3, COL6A2, COL7A1, COL9A3, CPAMD8, CPEB2, CPLANE1, CR1, CRB2, CREBBP, CRMP1, CROCC, CRYBG3, CSMD1, CSMD2, CSNK2A2IP, CSPG4, CSPP1, CTDP1, CTNNB1, CTNND2, CUBN, CUL9, CUX1, CUX2, CWF19L2, DAB2IP, DCDC1, DCHS1, DCHS2, DDX27, DENND1C, DGKI, DGKZ, DHX34, DIAPH1, DIDO1, DLC1, DLG5, DLGAP2, DLGAP4, DMXL2, DNAH10, DNAH11, DNAH12, DNAH17, DNAH6, DNAH7, DNAH9, DNHD1, DOCK1, DOCK2, DOCK3, DOCK8, DOP1B, DPP6, DSCAM, DSG1, DSP, DST, DYNC1H1, ECEL1, EGR2, EHMT2, EIF3A, EML6, EPHA5, EPHA8, EPHB6, ERBB4, ESPNL, ESRP1, ETV5, EVPL, F5, FAM193A, FAM47A, FAN1, FANCM, FASN, FAT1, FAT3, FAT4, FBF1, FBN1, FBN2, FBRS, FBXW7, FCGBP, FER1L5, FHDC1, FHOD1, FHOD3, FLT4, FN1, FNDC1, FNIP1, FOXG1, FREM1, FREM2, FSIP2, FSTL4, GCC2, GCNA, GDF7, GFPT2, GGN, GIGYF1, GLI1, GLI2, GOLGA6L2, GOLGA6L9, GPRASP1, GRB14, GRIK2, GRIN3B, GRK4, GRM7, GRM8, GSE1, GUCY2D, HCFC1, HCN1, HDAC5, HDLBP, HECTD4, HELZ2, HERC2, HLA-A, HLA-B, HMCN1, HMCN2, HOMEZ, HSPG2, HTT, HUWE1, IGF2R, IGSF9B, IL17RA, INO80E, INPPL1, INTS1, IRX4, ISM2, ITGAX, ITGB2, ITPRID1, JAKMIP3, JCAD, JPH4, KCNH2, KCNMA1, KCNN3, KCP, KDM5C, KDM6B, KIAA1549, KIAA1614, KIAA2012, KIF13B, KIF26A, KIF26B, KLF13, KMT2B, KMT2C, KMT2D, KNL1, LAMA1, LAMA3, LAMA5, LAMB1, LAMC3, LARP1, LARP7, LCORL, LIPE, LMAN1, LMTK2, LMTK3, LPA, LPIN3, LRFN2, LRP1, LRP2, LRRIQ1, LRRIQ3, LRRK1, LRRK2, LRTM3, LTN1, LYST, MACF1, MAGEC1, MAGEL2, MAMDC4, MAP1A, MAP1B, MAP3K21, MARCKS, MAST4, MBD6, MDN1, MED12L, MED23, MED25, MEGF8, MICAL3, MIDEAS, MINK1, MIS18BP1, MKI67, MN1, MOV10L1, MSH3, MTCH2, MTCL1, MTCL2, MTCL3, MTOR, MTSS2, MUC16, MUC5AC, MUC6, MYBBP1A, MYH13, MYH14, MYH3, MYH7, MYH7B, MYL1, MYLK, MYO15A, MYO15B, MYO18A, MYO1C, MYO3B, MYO5A, MYO7B, MYO9A, MYO9B, MYOF, NALCN, NBEA, NBEAL1, NBEAL2, NCOA3, NCOR2, NDUFC2, NELL2, NINL, NIPBL, NKX2-3, NLRP5, NOD2, NOL4L, NOTCH1, NOTCH3, NPAP1, NPEPL1, NPHP1, NPHP4, NPIPB15, NRIP1, NRXN1, NRXN3, NUMA1, NYAP1, OBSCN, OBSL1, OPLAH, OR7E24, OSBPL1A, OTOF, PARP14, PAX2, PCDH10, PCDH8, PCDH9, PCDHA12, PCDHA7, PCDHB4, PCLO, PCNT, PCNX2, PDS5B, PDZD2, PDZD7, PEAK1, PEG3, PHACTR4, PHGR1, PHIP, PHLPP1, PIEZO1, PIGO, PIK3C2B, PIK3CA, PIK3R6, PKD1, PKD1L1, PKHD1L1, PLCH2, PLEC, PLEKHA6, PLEKHA7, PLEKHH1, PLEKHH3, PLPPR3, PLXNA1, PLXNA2, PLXNA3, PLXNB2, PLXND1, PNPLA6, PNPLA7, PODN, POM121C, POU3F3, POU4F2, PPIP5K2, PRDM11, PRDM15, PRDM6, PREX1, PRKDC, PRR12, PRRC2A, PRRT2, PSD, PSD4, PSME4, PSPC1, PTPN21, PTPRA, PTPRS, PXDN, PYGM, RAB11FIP5, RANBP17, RAPGEF2, RAPH1, RECQL5, REG3A, RELN, RETSAT, REV3L, RGL2, RGS22, RIF1, RIMBP2, RIMS1, RNF145, RNF213, RNF43, ROBO1, ROBO2, RP1, RP1L1, RPL14, RPL22, RRBP1, RREB1, RTL1, RXRA, RYR1, RYR2, RYR3, SACK1H, SAFB2, SALL2, SALL3, SAP130, SASH1, SBNO2, SCAF1, SCARF2, SCN5A, SCN7A, SCRIB, SCUBE3, SEC16A, SEC63, SEMA5B, SERPINB10, SETD1B, SGO2, SH2D3C, SHANK1, SHANK2, SHC1, SHROOM3, SIPA1L1, SIX5, SLC22A9, SLC4A11, SLC4A3, SLC60A2, SLIT2, SLITRK5, SLX4, SMAP1, SMARCA4, SMC6, SNAPC4, SNCAIP, SPANXB1, SPATA31A6, SPECC1, SPEF2, SPEG, SPEN, SPINK5, SPOUT1, SPTA1, SPTB, SPTBN5, SRCAP, SREBF1, SRRM2, STAB1, STAG3, SULF1, SVIL, SYCP1, SYCP2, SYCP3, SYMPK, SYNE1, SYNPO2L, SZT2, TACC2, TAF1B, TAF1L, TANC1, TBP, TCERG1, TCERG1L, TCF20, TCF7L2, TDRD9, TEAD2, TECTA, TENM3, TENM4, TEP1, TG, TGFBR2, THAP4, TIAM2, TM9SF3, TMEM108, TMEM131, TMEM132A, TMEM132B, TMEM132C, TMEM132D, TMEM132E, TMEM145, TMEM151A, TMEM232, TNFAIP6, TNK2, TNRC6A, TNRC6B, TNS1, TNXB, TP53, TP53BP1, TRAPPC8, TRIM77, TRIO, TRIOBP, TRPM2, TRPV1, TRRAP, TSC2, TSHZ3, TTC3, TTC6, TTLL6, TTN, TULP4, UBR3, UBR4, UBR5, ULK1, ULK4, UNC13A, UNC5A, UNC80, UPF3A, USP24, USP34, USP48, USP7, VCAN, VCX3A, VPS37B, WASF3, WASHC1, WBP1, WDFY3, WDFY4, WDR97, WFS1, WIZ, WNK1, WRAP53, XIRP1, XPOT, YLPM1, ZBTB47, ZC3H13, ZC3H18, ZC3H4, ZFHX2, ZFHX3, ZFHX4, ZFR2, ZFYVE28, ZNF292, ZNF316, ZNF462, ZNF469, ZNF516, ZNF518A, ZNF577, ZNF66, ZNF787, ZNF831, ZNF845, ZNF90, ZNF98, ZZEF1
Column: MCO2-7-e70584-s002.xlsx-MSI_status-Hugo_Symbol

Genes (113): ABCA13, ACVR2A, ADAMTS13, AEBP2, ANKFN1, ATG9B, BRINP2, BRWD1, BTBD8, CACNA1H, CASZ1, CATSPERT, CCDC150, CD93, CEP164, CEP290, CEP350, CFAP54, CHD5, COBLL1, COL6A1, COL6A5, CROCC, CRYBG3, CSPP1, DAB2IP, DAPK1, DICER1, DNAH1, DNAH14, DNAH7, F5, FAT1, FBN2, FBXW7, FER1L5, FNDC1, GOLGA8F, GOLGA8J, GRB14, HGF, HIVEP2, HRNR, IGSF9B, ITPR2, KCNQ3, KIR2DL1, LAMA4, LCT, LMAN1, LYST, MAGI2, MAMDC4, MEGF6, MTCH2, MYO3B, MYO5A, NCOR2, NEB, NKX2-3, NLRP5, NPHP1, NPHP4, NRK, NRXN1, OTOL1, PCDHB13, PCNT, PDZD2, PIGO, PIK3CA, PLEKHG2, PLEKHH3, POU4F2, PPFIA1, PPFIA2, PRG4, PRPF40B, ROBO1, ROBO2, RREB1, SAFB2, SAP130, SEC63, SERPINB10, SETBP1, SIN3A, SMAP1, SPAG17, SULF1, SYNPO2L, TAF1B, TAF1L, TANC1, TFAM, TIAM2, TMEM132D, TRDN, TSC2, TTC29, UBR3, ULK4, UPF3A, USP48, WDR87, ZFHX2, ZGRF1, ZNF43, ZNF462, ZNF469, ZNF716, ZNF98, ZZEF1
Column: MCO2-7-e70584-s002.xlsx-Age_40-Hugo_Symbol

Genes (58): ABCA2, ACVR2A, ADAMTS10, ANKFN1, ASTN1, BRINP2, BSN, CASZ1, CATSPERT, CDC42EP1, CEP350, COL6A1, CSPP1, F5, FBN2, FBXW7, FER1L5, FMN1, GCN1, HDAC9, HGF, HUWE1, ITPR2, JADE1, KLF2, LYST, MAFA, MAGI2, MAMDC4, MAPKBP1, MOV10L1, MYBPC3, MYH11, NBPF1, NCOA3, NLGN4X, NLRP5, PAN3, PIGO, PIK3CA, PLEKHH3, PTPRF, QRICH2, RAPGEF2, RBL1, RXFP2, SEC63, SETBP1, SIN3A, SLC4A5, SON, SPAG4, SPRED3, SYT17, TTC29, UBR3, ZFHX2, ZNF716
Column: MCO2-7-e70584-s002.xlsx-Age_50-Hugo_Symbol

Genes (240): ABCA5, ABCB5, ABCC4, ACOD1, ACOXL, ADCY9, ADRA2C, AHDC1, ALDH1L2, ANK1, ANKRD30A, ANO6, ARHGAP12, ARHGAP20, ARHGAP5, ARL9, ASTN2, ATP1A4, ATP8B3, B3GLCT, BANK1, BEST3, BICRA, BRD2, C4orf17, C7orf25, CASZ1, CC2D2B, CCDC171, CCDC18, CCDC186, CCR5, CD180, CDADC1, CDH9, CDK12, CEP104, CEP350, CERKL, CFAP61, CHST8, CLSTN1, CPED1, CPT1B, CRPPA, CSTL1, CT47B1, CTAGE6, CXXC4, CYP4F2, CYP7A1, DAPK3, DENND1C, DNAH1, DNAH14, DNM3, DSE, DSEL, DTHD1, EFCAB8, EIF2S3B, ELAPOR2, EML1, ERAP1, EXO1, EXOC1, EYS, FAM131C, FAM90A10, FBN2, FBXW10, FER1L5, FILIP1, FMN1, FMO2, FOLH1, FOXC2, GAGE2A, GALNT5, GAS2L2, GHR, GLP2R, GMCL2, GMNC, GNAT2, GOLGA5, GOLGA6L1, GPHN, GPR75, GRID2, HTR5A, HUWE1, IFIH1, IFNGR1, IMPG1, IRS1, ITGA1, ITPR2, JUP, KAT2B, KCNQ3, KIDINS220, KLHL30, KRAS, KRTAP9-6, KYNU, LAMA4, LCOR, LRRC7, LRTM3, LTA, MAML2, MAP3K20, MAPKBP1, MARCKS, MBL2, MEGF6, MEPE, MERTK, MIA3, MMP12, MOV10L1, MSL1, MST1, MYH7B, NADSYN1, NAP1L3, NBPF1, NBPF20, NCOA3, NECAP1, NIN, NLGN1, NLGN4X, NLRP14, NLRP3, NLRP7, NLRP8, NUTM2F, OR10H4, OR10R2, OR11H12, OR6B1, OTUD4, PAN3, PATJ, PCDHB10, PCF11, PDCD11, PDGFRA, PDHX, PHF20L1, PIGG, PLA2G4F, PLCB1, POLR1G, POSTN, PPP2R1B, PRICKLE1, PRKCQ, PRND, PROSER1, PRPF6, PTPN23, PTPRF, PYROXD2, RASGRF2, RBL1, RBM26, RGPD8, RGS7BP, RINT1, RTP5, SACM1L, SALL3, SAMD9, SAMD9L, SCYGR1, SECISBP2L, SETBP1, SETD2, SHISA9, SLC10A2, SLC39A12, SLC39A2, SLITRK3, SLITRK4, SMG1, SNAPC4, SNRK, SP110, SPAG4, SPATA1, SPEG, SPG11, SPHK1, SPRED3, SPTY2D1, STK4, STXBP3, SUCO, TECRL, TMEM132E, TPTE2, TRIM72, TRPC4, TSC2, TSKU, TTBK2, TTC29, TUB, TUBB8, TULP3, TUT4, TXNDC2, UBR2, UGGT2, UNC13D, VCPIP1, VIM, WDR87, YBX2, ZBED8, ZBTB11, ZC3H6, ZFYVE16, ZNF354B, ZNF429, ZNF44, ZNF546, ZNF644, ZNF658, ZNF678, ZNF705G, ZNF709, ZNF71, ZNF718, ZNF727, ZSCAN31, ZSCAN5C
Column: MCO2-7-e70584-s002.xlsx-Age_60-Hugo_Symbol

Genes (17): AMER1, ARGLU1, DHRS4, DOCK6, EPHB6, FAM153A, HDHD5, KMT2D, KRTAP10-4, KRTAP10-7, MLXIPL, MTSS2, PCDH9, PRB3, SLC35G4, SRRM3, ZNG1E
Column: MCO2-7-e70584-s002.xlsx-Relapse-Hugo_Symbol

Genes (101): ALPG, AMER1, AMOTL1, ANKRD36, APOB, AQP12A, ATN1, BHLHE22, C1orf167, CBX6, CC2D1A, CC2D2B, CCDC120, CELA3A, CIMIP6, CLEC18A, CNTRL, COL27A1, COL4A4, COL4A6, COL5A2, COL6A1, CSNK2A2IP, CYP4B1, DENND1A, DMD, DNMBP, DOCK8, DYNC2H1, EFCAB6, EFS, EML1, FCGR3B, FLT4, GOLGA8J, GP1BA, GTPBP6, GUCY1B1, HEG1, HSPG2, IGDCC4, IRF2BP2, KCNN3, KIF26A, KRT32, KRTAP5-2, LAMA3, LRRC37A2, MAP2K2, MEGF6, MKI67, MUC4, MUC6, MUC7, NIN, NPIPB5, NR4A3, NUTM2B, OBSL1, OPLAH, OR2L3, OR7E24, PABPC1, PATJ, PDCD11, PDPR, PLEKHH1, PNPLA7, PRAMEF10, PRAMEF9, PTPRG, PZP, RBMX, SALL2, SETBP1, SEZ6L2, SHANK3, SHISA9, SHROOM3, SIPA1L3, SPATA31H1, SPTBN5, SSBP4, TBP, TCHH, TENM4, TG, TRPV1, TTC33, TXNDC2, USP31, VCX3B, VWDE, WASHC2A, WIPF3, WRAP53, ZMIZ1, ZNF443, ZNF479, ZNF497, ZSCAN5C
Column: MCO2-7-e70584-s002.xlsx-Metastasis-Hugo_Symbol

Paper: PMC12783921 (part 2 of 2)
